Paper: PMC10904844
Gene lists read by software from the paper's tables and supplementary files (Rummagene). Names were converted to human gene symbols, whatever the organism studied; row order is not kept.

Column: 41467_2024_45548_MOESM9_ESM.xlsx-Supplementary_Data_6-Supplementary_Data_6_gene_expression_in_the_GO_PI3K_signaling_in_the_pre-tumoral_and_tumoral_models
Genes (53): TNF, PREX2, NCF1, RASGRP1, HGF, PIK3CG, FGR, FYN, ENTPD5, PIK3AP1, AKT3, FLT4, RPS6KA1, PDGFD, ANGPT1, PDGFB, HCLS1, CBL, RPS6KA3, PDGFRB, PDGFRA, CEP55, PTPN6, PIK3R3, CCDC88A, PLEKHA1, IGF1R, PDGFC, PIK3CD, CD160, CCL5, PIP4K2A, MDM2, PIK3R5, PTPN13, SRC, GSK3B, CCND2, GNAI2, NTRK2, DCN, LYN, F2R, PIK3R1, SOX9, CD28, MAPK3, CCND1, KDR, ZFP36L1, MDM4, RELN, PPP1R16B

Column: 41467_2024_45548_MOESM11_ESM.xlsx-HCC_metbolic_signature-Unnamed_1
Genes (286): ATP6V1F, GFPT1, SLC4A1AP, AGPS, B4GALT7, GLRX3, SLC7A11, ABHD4, SMS, GART, CLIC5, PPAT, ATP8B2, MTHFR, PTDSS2, ACLY, SLCO2A1, SLC41A3, ALG13, SLC35B1, ABCF2, SRM, VDAC3, PLCB1, GLTP, MAT2A, MBOAT7, ENOX2, ME1, NAT9, SLC1A4, VDAC1, SLC7A1, UQCRB, ATP6V1D, GPD1L, TKT, GAL3ST1, ENTPD6, PLCE1, PGS1, PGLS, CTPS1, SLC30A5, P2RX4, NDUFA1, UGDH, GFUS, SLC26A6, LYZ, PAPSS1, B3GALNT1, TXNRD1, GUK1, SLC36A1, AKR1B10, DDOST, ATP6V0B, CAD, PFKP, LPL, NAGPA, HK2, ATP5F1E, NUDT1, ATP2A2, PKM, DAD1, CA12, GGPS1, PTGES3, COXFA4L2, SLC1A3, ABCC5, COX5A, ABCF1, NDST1, ALG6, ELOVL1, BPNT2, ATP6AP1, MPC2, RRM1, COX6B1, HMBS, NUDT2, MDH2, SULT1C2, SLC16A3, SLC2A6, SLC2A5, DLAT, GABRE, IP6K2, COX6C, GCNT3, RRM2, ATP6V0E1, ATP5MC2, GLA, SLC6A8, NDUFA8, DDAH2, ACACA, PPOX, AGPAT1, SLC39A1, CKB, ALDH18A1, PLA2G4C, PIK3CB, EXT2, PDSS1, SLC75A1, DUT, ATP5MF, PIGO, LTA4H, DEGS1, COX8A, GPX7, SLC39A6, ATP6AP2, ACSL4, GSTA4, SLC25A3, CLCC1, FN3KRP, ADSS2, ATP6V1E1, ACOT7, SYNJ2, B3GAT3, SLC61A1, KCTD7, PIGT, SLC9D1, ITPA, NANS, HKDC1, PON2, ATP1B3, PYCR1, DMAC2, PSPH, SLC9A6, GMPS, GYG1, PIP4K2C, PDE6D, IDI1, SLC38A1, CLIC1, ACBD3, PDXK, PLA2G7, ADSL, IP6K1, ATP6V1H, G6PC3, GNS, FASN, PIGC, SLC35E3, TYMS, SLC38A6, CDS2, TK1, FDPS, IDUA, NEU1, PIGF, PFAS, SLC4A2, ACYP1, ALDOA, UMPS, ENPP4, BLVRA, SULF1, CYCS, ABCC10, ENTPD1, ALG3, SLC29A1, LPGAT1, GNPAT, GPI, BCAT2, CHPF2, NPC1, CDS1, TRPC1, GALNT1, AACS, ATP6V0A1, SLC22A5, ALG8, OAS3, SCD, ATP1B1, ACOT9, GNPDA1, SPTLC1, FADS1, SLC4A7, TALDO1, ODC1, ME2, SOAT1, MFSD1, TAP1, PAICS, SQLE, HEXB, GALNT11, PGD, ELOVL5, SMOX, FLAD1, NT5DC2, LBR, CANT1, PI4KB, PYCR3, NPL, PGK1, PRDX1, DOLK, PLCG1, UCK2, RPIA, GAPDH, ENPP2, XYLT2, CYP20A1, AGK, CYC1, UQCRH, ASNS, ATP6V1C1, PLPP1, BPGM, G6PD, GNPTAB, ABCC4, CHKA, SLC10A3, ATP1A1, SEPHS1, BCAT1, GOT2, B4GALT3, ATIC, ATP2C1, IDH3B, STARD7, NOX4, SLC29A2, ADA, ACSL3, COX11, LPCAT1, CYB561, ENO1, AGA, IDH3G, UEVLD, NME1, PYGB, SLC25A6, ATP5PD, ENOPH1, SLC33A1, AKR1C3, GMDS, NQO1, ATP5MC1, SLC7A6, IMPDH2, GLS, NAT10, DCK, CS, ALDH3A1, NPC2

Column: 41467_2024_45548_MOESM15_ESM.xlsx-Supplementary_Fig_3-Unnamed_6
Genes (679): VSIG4, TWF2, PPM1H, PTGER4, CENPU, CD74, DHRS9, FLI1, NEURL3, AP3M1, GPR137B, ACAP1, PDGFRA, SLC43A3, LAT, CTPS1, TFRC, IKZF3, TACC3, LSS, CASP4, TRIM24, CCDC80, BIRC5, NDRG1, HLA-DQB1, CCNB2, CYRIA, RGS1, CYFIP2, BUB1B, CYP2C18, TCF4, ADAMTS5, SYK, CDK14, PLS1, POLE, DPYSL2, PLA2G7, RRM2, CYP17A1, COL6A3, RAD18, DDIT3, H1-2, LY86, SLC51B, ZNF704, TCF21, SPRR1A, UCP2, PTPRC, SEMA6D, MYOF, PPL, MSR1, LRRC8C, ABCD2, TXNIP, TPX2, BTG2, DTL, TLR7, PCLAF, CD63, LPXN, RGS2, GDF10, RHOG, PRKCB, PLA2G4A, ANGPTL8, ADAMTS2, MEST, CEP192, CD28, LGMN, ELAPOR1, TBX20, C1QB, ANXA2, MLKL, TRIM59, PYGB, WIPF1, PNPLA3, HLTF, SIRPB1, DUSP5, ITK, LSP1, NUF2, CLEC12A, LY6E, KNTC1, CSF2RB, SLC34A2, DAB2, CCNA2, PLK2, PIK3CD, CCL5, SMC2, H2BC14, IL7R, INTS6L, SIRPA, CENPE, LHFPL6, ANO6, G6PD, AXL, TREM2, CD84, ITGAX, TYROBP, PIK3CG, ASF1B, HPGDS, PRIM1, MS4A7, CKAP2, APOBEC1, MAD2L2, SPARCL1, ANXA1, CBL, INPP5D, MMP13, VIM, JCHAIN, TGFBR2, DCK, ANLN, LCP2, COL1A1, DOCK11, BUB1, MS4A6A, TNFRSF21, SCAMP5, EPSTI1, HAUS8, EVL, SMOC2, P2RY13, SLC22A25, SYNJ2, SAA1, H2AC14, APBB1IP, ABI3, CYTH4, NDC80, DDIT4L, H3C1, AOAH, CD22, SMC4, OLFML1, CDC42SE1, GZMA, GIMAP1-GIMAP5, DLGAP5, ITGB2, CLEC7A, PLEKHM3, MAP4K4, CD207, OSGIN1, ENG, CD9, PRKCH, HLA-DRB5, PLAUR, MYC, GLS, LRAT, GPR65, FABP4, E2F8, IFNGR1, ANTXR1, LAMA2, SPARC, CD48, RFTN1, VCPKMT, CIDEA, CDKN2C, SCUBE1, BCL2A1, STK10, SAMHD1, TMEM47, STING1, ZEB2, CD8B, CXCL16, HCK, LY9, PRRG4, PHF11, RFC4, LILRA5, RAB8B, LUM, CD180, DOCK10, NEDD9, SPP1, TUBB6, IFI16, SPC24, KCTD12, SLC16A5, CD300C, CDC42SE2, C1orf162, IL10RA, HMMR, RBL1, GDF2, PPP1R9B, COL1A2, SELPLG, TIPE2, CHRNA4, PPIC, TAGLN2, OTULINL, DCN, C1QA, GAB2, ITGAL, TNFSF13, STK39, ENTPD1, GZMK, EMP2, FAM124A, RHOC, MAN1C1, LGALS3, ECT2, ABHD2, PDE7B, SPIC, SUSD2, RACGAP1, PLEKHA2, JUN, ATP8A1, COL6A1, GUCY1A1, DIAPH3, GIMAP6, SLC20A1, CDCA5, SRGAP2, RESF1, NTRK2, ANKRD44, MMP12, STK17B, CLEC6A, CDKN3, CENPF, PGD, RGS16, PBK, CD36, CCNE1, IQGAP1, CD68, SOAT1, FDPS, MTNR1A, PREX1, KIF20A, LY6D, PIP4K2A, CNN2, TNC, CIP2A, H2BC3, GFRA2, SYTL2, NFE2L2, MLXIPL, CFP, FIGNL1, PLEKHA1, DPT, MCM5, HACD4, PDGFC, ZNF705A, IKZF1, EPB41L3, C1QC, STIL, EXOC4, ARHGEF2, GSTM1, BGN, ARRDC3, SOD3, EMP1, ZNF385A, RASSF4, SLC7A8, C11orf86, GLDN, TGFB1, PLEK, ACACA, HK2, PLOD2, FBLN5, ARAP2, TNIP1, ATAD2, UBD, SLC35F2, BCL2, TIMP3, RCAN1, ABCB1, CD3G, AEBP1, LACC1, MCM2, PTPN22, KIF2C, ATP11A, CDK1, AAAS, ITGB7, KLF6, TNFRSF10A, ONECUT1, DDIAS, NCAPH, CERS6, TFEC, RAB31, CPXM1, TFF3, AKT3, PPARG, ESCO2, HCLS1, SVEP1, IL10RB, ZSWIM6, GBP3, CD226, CD44, TIMP2, CYBB, ELOVL6, NAPEPLD, OIP5, ADGRE5, HGF, CYP4A11, PRKDC, GPD2, PAK1, OAS1, EDNRA, NSDHL, MFGE8, LGALS3BP, C19orf38, MPP1, SPI1, CTSW, PLEKHO1, ETS1, ELMO1, CCR2, SH3PXD2B, BIN2, UTP14C, NIBAN1, COTL1, SH3KBP1, ARHGAP15, BICC1, CERK, P4HA1, NABP1, LYVE1, APOA4, GPX3, CIDEC, PAMR1, ADAMTSL2, PRIM2, SLC11A1, IGSF6, NCF4, GPNMB, AFP, PTPRE, IL18BP, PRPS2, TGM2, TLR8, GIMD1, COL14A1, TLR1, MMS22L, IL1A, SCN1B, ZWILCH, CCNG1, ALAS1, HMGCS1, GAS2L3, EMP3, PDE5A, TP53I11, KLRC1, FGL2, SLC29A3, MYO9A, THBS2, ASAH1, IFI30, IGFBP3, B4GALT5, SLFN13, KLK3, CD3E, ADCY7, MVD, LAIR1, PDK4, CD53, COL3A1, RASA3, CDCA7L, HMOX1, HAVCR2, FAM180A, MCM4, CCR5, NCAPG2, CSRP1, MMP2, RBP1, HELLS, VAV1, CXCR6, SLC9A9, CDKN1A, CDH5, PRR11, TMEM86A, LAPTM5, CCL3L3, OSMR, KLRD1, RASGRP1, IL2RG, CISH, AURKA, APOBEC3B, FCGR2A, SCD, CTSS, IGFBP7, CCDC120, SERPINH1, GYG1, FYB1, C3AR1, ISLR, NCAPG, HEXB, ATF3, ANXA3, NUSAP1, GDPD1, CLEC1B, LOXL1, EPHA7, STAT4, HLA-DQA1, CBLB, MXRA8, IFIT1, HLA-DMB, TNFAIP3, TCIM, IL2RB, NGF, EMB, MMP27, MBD1, NCKAP1L, SLAMF9, CCDC3, SHCBP1, GIMAP4, LPL, SLC1A5, MFAP4, ROBO1, RNASEL, LCN2, ANXA5, PIEZO1, LGALS1, ARHGEF6, CD300E, CX3CR1, TUBB, UGT2B28, FERMT3, GLIPR1, PTAFR, IFI44, SRPX2, PRELP, RELN, PCNA, EGR1, AIF1, MSN, CA2, MAD2L1, RRM1, EDNRB, KIF11, DSE, VSIR, PRKD2, CTTNBP2NL, RRAGD, CD2, PLAC8, CIB3, MCM3, CMKLR1, PDGFRB, FCGR1A, MYO1F, ITGA8, ARHGDIB, PLTP, PIK3R1, MPEG1, RCN1, P2RY6, UMPS, CDC20, NKG7, PANX1, DUSP8, ANGPTL2, IRF8, PCDHGB5, ROBO2, CSF1R, CYGB, CRB3, FAM171B, SPINK1, ACER2, RPIA, OLFML3, RTN4, FOXM1, SLC15A3, ABR, ADGB, FCER1G, PRC1, IGF2BP3, UBE2C, FBN1, TOP2A, CD7, SLA, SLC1A4, CD72, KIF20B, CAPN6, CYRIB, TMEM71, PLK4, GRK3, BANK1, DOCK2, LPCAT2, AACS, ADGRE1, H2AX, ITGA4, GPAT3, H2AC11, TMEM43, ABCG1, ABCC1, CASP1, FRMD4A, FYN, CD34, CCND1, SERPINA7, COX19, FAM111A, PRCP, NFKB2, PARP8, LILRB4, AKNA, NCF1, HLA-A, ZFAND2A, TKT, ACOT2, MKI67, LTB, FDFT1, FASN, G2E3, SLC38A1, TM6SF1, APAF1, MYBL1, PILRA, PSD4, DMPK, SDC3, JUND, NID1, SLAMF7, CD5L, RGS5, CYP2C8, FBLIM1, MGAT5, GBP6, RAC2, PLK1, MCM6, PLD4, TLR4, CD8A, CCNB1, FPR1, CD27, CD5, CYBA, VCAM1, CLN6, ELF4, SPON2, LCK, ARHGAP30, EHD4, P2RX7, MTA3, CCDC88C, TGFBI, SPATS2, POLK, SYTL5, RHOJ, HIP1, FAR1, AURKB, PLEKHO2

Column: 41467_2024_45548_MOESM15_ESM.xlsx-Supplementary_Fig_3-Unnamed_11
Genes (306): PRKDC, ELOVL6, IFIT1, CKAP2, MFGE8, GZMA, STK10, CENPF, SELPLG, FASN, SLC16A5, MLKL, RAC2, SLC20A1, C3AR1, ACER2, GAS2L3, CCR2, CD52, UMPS, SHCBP1, FYB1, CYP17A1, CD68, PTPN22, ANXA5, MMP12, MKI67, EMP3, ACACA, SLC35F2, CDKN2C, PLK1, PLEKHA1, UCP2, HELLS, LY6E, ESCO2, ACOT2, ITGAX, C1QC, PGD, AIF1, BUB1, RGS16, IFI30, CD74, TYROBP, MAD2L1, MYOF, AFP, FBN1, VCAM1, CCDC80, TACC3, MLXIPL, GPR65, CD180, CEP192, CCNB1, TMEM43, CLEC7A, SLC15A3, CD63, PPL, TAGLN2, VIM, AOAH, SPON2, MAP4K4, NAPEPLD, MS4A7, IL1A, CDC20, IL18BP, CCNE1, ARHGEF6, PRC1, HMMR, CD36, TGFBR2, MSN, CCNA2, LSP1, RGS2, CXCL9, TMEM71, ARHGDIB, SMC4, RAB8B, CD34, KLF6, STK39, ANXA3, SPATS2, CDK1, FABP4, SERPINA7, BIRC5, ZFAND2A, NEDD9, CRB3, SLC34A2, CD48, CSF2RB, CIDEC, DDIT4L, CD44, TOP2A, ANO6, RRAGD, NDC80, PBK, CD9, RBL1, RASA3, MMP13, C1QB, LUM, SLAMF7, KIF20B, NID1, NTRK2, APOA4, PLK2, FIGNL1, PLTP, MAD2L2, CIDEA, SLC1A4, CASP1, PRRG4, CYBA, CD3G, NRG1, ZWILCH, PTPRC, NCAPG2, CCL5, NCAPH, PLD4, FAM171B, MMP27, BICC1, CD53, HK2, SLC38A1, PLA2G7, APBB1IP, EXOC4, OSMR, MARCKS, ABR, LY9, LGALS1, RRM1, LGALS3, ITGB2, PDK4, PLK4, RHOC, FCER1G, UBE2C, PLEKHO2, MYO1F, TCF4, DLGAP5, ITGA4, SMC2, HAVCR2, SPP1, MCM6, RRM2, FGL2, LY6D, CLEC12A, LY86, AAAS, NR2F6, IGF2BP3, CASP12, PDE7B, LYVE1, OLFML3, ANLN, PPARG, ANXA1, TLR1, KIF20A, COX19, ABHD2, TRIM24, PLEK, PRR11, LGMN, ROBO1, LPL, TUBB6, NCOR2, PLAC8, FOXM1, NUSAP1, LILRB4, MCM4, CD72, SPARCL1, PRPS2, PNPLA3, IFI44, BUB1B, AURKA, LAPTM5, CDKN3, CDKN1A, CD207, PARP8, DOCK2, SPIC, SYTL5, CTPS1, CD5L, PAK1, ECT2, PIK3R1, IL10RB, TRIM59, SLAMF9, GGTA1, LGALS3BP, TGM2, TFRC, LPCAT2, TFF3, IGSF6, NFE2L2, PCNA, GSTM3, RGS1, PPIC, HAUS8, TREML4, HCLS1, CCND1, SLC1A5, POLK, SMCP, GBP3, CLEC1B, LCN2, SOAT1, ATF3, SLA, CENPE, CASP4, NCAPG, GUCY1A1, ANXA2, NUF2, PLS1, MCM3, MTA3, HMOX1, SPINK1, PLAUR, GDPD1, TKT, MYBL1, ELMO1, SPRR1A, CDH5, SAMHD1, DOCK10, GPX3, RAD18, G6PD, MYC, AKT3, SCD, CYBB, HPGDS, SCD5, CTSS, LY6S, BTG2, CCR5, NKG7, SIRPA, IQGAP1, PDE5A, NCKAP1L, RACGAP1, LCP2, EMP2, B4GALT5, OTULINL, SRGN, KIF11, CYRIA, GPNMB, MPEG1, ABCD2, LAIR1, TPX2, UBD, RPIA, FAM111A
